Paper: PMC10661750
Source: Rummagene, which extracts columns of genes from supplementary tables. Genes are given as human symbols even where the study used another organism, and not in the table's order.

Column: 18_2023_Article_4949.nxml--Organism
Caption: The INO80 family is responsible for exchanging the canonical histone H**2**  Subunits of SRCAP and p400/TIP60 complexes implicated in cancer biologyBAF53aEPC1GAS41MRGBP/MRGX/MRG15P400Pontin & ReptinSRCAPTip60YL1
Genes (11): YEATS4, VPS72, EPC1, MEAF6, MRGBP, RUVBL2, MORF4L1, TRRAP, ING3, BRD8, DMAP1

Column: 18_2023_Article_4949.nxml--H_sapiens
Genes (8): DMAP1, RUVBL1, EP400, CFDP1, YEATS4, VPS72, ACTR6, ZNHIT1

Column: 18_2023_Article_4949.nxml--Subunits
Genes (5): VPS72, SRCAP, EP400, YEATS4, EPC1
